Paper: PMC8109831
Source: Rummagene, which extracts columns of genes from supplementary tables. Genes are given as human symbols even where the study used another organism, and not in the table's order.

Column: pmed.1003566.s007.docx-0-S2_Table_Details_of_databases_searched_and_terms_used_for_secondary_search_run_on_February_20th_2018_6
Caption: Full search parameters are detailed in S1 Table and **S2 Table**  Details of databases searched and terms used for secondary search, run on 20 February 2018.(DOCX)  Click here for additional data file
Genes (19): FAU HTR1E PSMD1 RPS13 RPS15 RPS16 RPS17 RPS18 RPS19 RPS20 RPS21 RPS23 RPS24 RPS25 RPS26 RPS27 RPS28 RPS29 RPS5
